Paper: PMC12721125 (part 91 of 164)
Source: Rummagene, which extracts columns of genes from supplementary tables. Genes are given as human symbols even where the study used another organism, and not in the table's order.

Column: peerj-13-20467-s006.xlsx-c5_go_v2023_2_Hs_symbols-Unnamed_292
Genes (600): IKBKE, SLC71A1, HSPB1, PLA2G2D, GPAM, YARS1, COL3A1, SAMD14, RFX6, SF1, USP17L2, ETV6, CDC6, SH2D1B, TMC1, GSK3B, PDLIM7, CHST2, EME2, STOX1, GH2, TBC1D25, MAST2, EGFR, IFNA2, PINK1, TNFSF13B, SEC31B, WRAP53, PTPN22, KCNE5, SLC24A5, COPS5, WNT5A, EIF4A1, OTC, CTNNA1, RBM38, FBH1, GOLPH3, PBX4, PIK3CD, GLRB, CLTC, TOMM70, MT1G, OR10J5, MBD3, TPM1, F2RL3, E2F3, NOTCH2, PBRM1, CHEK2, TNFAIP3, LEF1, SOX6, PARVG, RAC3, UQCRB, EFNB2, ROCK1, GPS2, DICER1, TSC2, MOG, KIT, WNT9B, TRH, EPS15L1, LCP1, FOXM1, SYNGR3, STARD3, MUL1, JPH1, HOXB6, PADI2, PPP1R35, FCER1G, TP53, PFAS, EIF1AY, CTSD, VEGFC, NRXN2, MICB, TFAP2A, CLP1, MT-ND6, SKIC2, FZD7, CSH1, MZB1, NDUFA12, EPHB1, TACR2, SCGB1A1, RPS6KA6, GRK5, EHD1, SDC4, CPNE5, NMI, RARRES2, TRIM49B, VSIR, HACE1, CD14, CYP2U1, CIDEB, GARS1, LHCGR, DKK4, HTT, NDUFA2, EXT2, MED7, DUOX2, HES7, KCNQ1, UPF2, TFPT, PDGFRB, TAF11L11, NCAPH2, NMB, ZFP36L2, KCTD13, TICAM2, DCAF5, PDE1B, CHD7, PIK3CA, SRPK2, CDK17, CD4, RHOV, IMPACT, EP300, LEP, LYN, HAUS7, FLI1, ELOVL1, ZFYVE27, PIP5K1C, PPIP5K1, MRGPRX4, SNTB1, NEUROG1, CITED1, NPTN, H1-5, RPS27, KIAA1586, MSGN1, NDUFC1, PRELID1, GNAI3, GHRHR, IL1B, EZH2, ULK2, GCK, MAP3K4, SLC25A32, FOXO4, THY1, KIFC2, RUNDC1, KIFC1, LARP1, MAP2K6, IQGAP1, GJB6, CNGA1, RPS3, MCOLN3, HYAL1, TMEM131L, TNIP1, FGFRL1, CTAGE15, HRG, RGS14, MAPKAPK2, UMODL1, ETS1, TOP2B, TRIM25, PIF1, DUSP22, MAPK8, PLXNA4, LILRA5, TPRA1, MYO3B, CHST5, INSM1, GRIN2C, TNS2, GFAP, KCNH2, TADA3, UBC, LGR6, MEIS2, ITIH1, DDX11, CAMK2G, RIPK4, FAM161B, NUDC, DLG5, RASIP1, TGFB2, OGFOD1, SLC25A42, NR1D1, RNPS1, NLRP10, TNFAIP6, NFATC1, TNF, MID1, HMGCS1, DEFB109B, PRSS37, NXT2, EPHA6, HDGFL2, TIPE2, LTF, EIF2AK1, PRKACA, MMP14, MEFV, OR51A2, NEDD4, DNAH6, FBXL4, HES1, SHH, FZD9, GGT5, ERBB2, LHX9, ITGB2, TCAF2, UBE2V1, UMPS, RFPL3, PTEN, TRIM24, SPINT2, DNAJB12, DNAAF1, RASL11B, CKMT1A, CFAP410, CHMP1B, MAN1C1, TOP1, FBXW11, ERCC2, H4C12, TENT2, SH3D19, OR51F1, GLG1, CYP4F3, GABRA2, CYC1, HTR3D, CTNNB1, SLMAP, PLK4, NOD2, PITX2, IP6K3, TDRD1, SMURF1, NPM1, ENPP3, RRM2, RB1CC1, COLQ, CNNM4, GDF5, HHEX, CYP2D6, CDKL1, TSPAN33, NTRK3, SCNN1D, USP2, PPP2R1A, GHR, TNPO2, RNF216, KCNJ3, MELTF, KIAA0319, VPS33A, EGR1, MAG, KCNJ10, CX3CL1, KIF1A, USE1, PANK4, TRIM59, OR2T4, PTGS2, SLC30A1, MAST1, TAF7, PLA2G4F, GNAZ, SERPINB2, MMRN2, SEC14L2, PDCD10, CLIC3, RTEL1, RNF112, IFT140, GREM1, OGT, TMEM190, NSF, OSTM1, PARK7, KCNJ8, TFEB, RANBP2, SEMA3A, CPLX4, GABRB3, KAT7, KLK14, KIF23, POU1F1, CHST1, INPPL1, SPP2, SHANK3, SCARF1, CLGN, RPGRIP1, ZNF555, KHSRP, PCBD1, RAET1L, IL6ST, FCER1A, PLCH2, HPRT1, FGF18, EMP2, FBXO25, CTDSPL, NMUR2, DHPS, PTGES3, CFTR, DLG1, FCGR3A, TRIM26, MACROD2, RASSF2, WDR83, SPRY1, TMEM203, PPFIA3, LIN7C, SLC8A1, SBK3, SRP14, GRIP2, NCOR1, GBA1, SVOP, TACSTD2, PYDC5, ATP6V1B2, ENPP7, LATS1, IPO9, SYT2, KCNG4, KRT8, MT-ND4, IL17F, CFAP44, EGFL7, THEM5, CTSK, ORM1, IL17A, HERC4, QTRT2, TOR1B, CD38, SLC47A1, SOCS4, FBXO27, TMEM175, ITGA2, TRPC6, CETN3, CLDN5, ITFG2, SPO11, TGM1, FZD10, SLC22A13, SCIMP, PLA2G2F, TLR2, EPHB2, CSF1R, PICK1, MYCBP2, FEM1C, HOXD9, JDP2, WHAMM, ITPR1, CD9, DOP1B, FRMD4A, DAG1, THOC1, SRSF3, CKS1B, PPIB, ECM1, SLC28A3, FRMPD2, CCL15, GBP2, MGP, PRKCE, HLA-DPB1, GP6, TRAF6, CES2, TPCN2, S100A10, TANK, PLA2G2A, FOXN3, MDN1, GNRHR, HTATSF1, NDFIP1, MDK, DOC2A, ETV5, GPR132, SERPINE3, CREG1, P2RY8, MRPS12, PRSS48, FMNL3, WDR54, COTL1, DBP, DNAJC30, GUCA1A, THTPA, RYR3, TRIM67, GRIN3B, PLOD3, GRIK4, CLOCK, HLA-A, FSCN3, ENO4, TMEM100, HOXA6, DHX37, STAP1, CLEC6A, COL4A2, SNX5, SPINK5, USP16, GSTP1, PHLPP2, RARA, STX12, SELENOS, POLD3, MT-CO2, EED, WNT1, TOPORS, RERG, CECR2, NGDN, NLGN2, FXR1, FAM3A, LLGL1, FZD4, NRG3, DAPK1, FZD5, S100A1, LRRC52, CYB5D2, DAB2IP, IFNK, LGALS9, DRD2, NFE2L3, MAGI1, GIT1, NDE1, FGF16, KCNA1, PNPLA8, PDPK1, SLC1A3, GIP, MED1, SOD3, METTL8, COL1A1, OSBPL5, TNFAIP2, MEPE, PVR, PODXL2, SMYD1, KANK2, DCPS, LRP6, FKBPL, MLST8, PRMT2, TARDBP, PLXNC1, PLSCR1, PPP1R2, EN1, STK4, CEBPG, CNOT9, OXTR, EZR, HAND2, PF4, PARP2, GTF2H2, LDB1, OR52E4, NALF2, TGFBR2, RAP2B, RAB3GAP2, PRKAA1, MSH6, SULT1B1, GAS2, DERL2, NOS1AP, EXOSC7, PTPN6, RETREG1, FOLR3, INPP5A, GPER1, NEURL1, H4C5, LMNA, CXCL1, PTCH1, TIFAB, PTPN14, CHRM2, HDAC2, PSEN1, DEFB114, RAPGEF1, MCM2, NCKAP1, GSK3A, PFDN2, FOXRED1, DYNLL2, TMEM161A, EXOSC4, MYO10, GGA3

Column: peerj-13-20467-s006.xlsx-c5_go_v2023_2_Hs_symbols-Unnamed_293
Genes (603): DLG1, RASGEF1B, VIL1, PRKD1, SNX9, TRAK1, SF3B4, GABRG2, DNM1L, IPMK, IRGM, DDX3X, GRIN2D, PPM1H, GGT1, PKHD1, HEYL, OR51A4, FRMPD4, PTH1R, NRP1, ECSCR, EBI3, PTPN6, KCNH3, SSTR5, TRPM4, DIS3, DAXX, LDLR, KLHL22, FNBP1L, NLRP2B, H2AC4, PAX5, ENPP1, RPS6KA1, STRADA, NTN1, LIG4, THY1, TENM1, CSH2, GSK3A, CETP, PLA2G2C, CD3E, NCS1, TMEM132A, MRPS14, TFAP2B, IRS1, NCK1, UBE3D, CUZD1, GPAA1, CDKL2, MYO7A, TRIM37, RHBDD3, ZFYVE9, MEX3C, WRN, TRIO, KCNQ4, S100A16, CYP3A4, NDUFA13, UTF1, NDUFA3, GDI1, SERPINA12, MTNR1A, KIDINS220, SPRY2, KCNH1, MAN2A1, HAS2, MAP3K5, JPH2, PTPRC, CFAP46, CXCL12, CHGA, NOS1, CEP19, FOXN3, SALL4, SEMA4C, ETV7, TRIM49C, EFTUD2, WNT3A, NLGN3, EOMES, EPHA2, CAMK4, OR2T5, RBM39, DRAM2, HOXB7, USO1, EXT1, SIGLEC16, COLQ, MYO15A, TXN, NHERF1, UPF3A, TARBP2, CIMIP2B, RGMA, PRSS50, KCNK6, MAP3K7, EPB41L4B, SPN, CFAP43, CHST10, SLC8A2, DLK1, LILRB4, NOD2, MED8, RAD54B, RRM2B, CNPY3, DRD4, TRIM32, MLH1, HIC1, TRAF3, KRAS, KLK1, ITGB3, OPTN, TAOK1, PRKCA, EIF4A2, COPS4, GPI, EMX2, GRM6, POU2F1, RBFOX1, IL17B, GIGYF2, SLC30A10, OR56A1, EYA1, TGFB3, RPS3, DCTN1, NOS3, HERPUD2, FOXP1, TOP2B, FRRS1L, PER1, DEFB110, MCOLN3, NAGK, SRP54, TDRD5, TBX3, HLA-DRB1, EFNB3, STOX1, TNFAIP6, GLRX2, KAT14, PAN2, PLA2G5, CKMT1B, TMEM150A, HAVCR2, USP36, PFDN4, SLC8B1, CHCHD4, TRARG1, SKIC3, LVRN, GNAQ, SMURF2, CLTCL1, MAOB, TRIM26, KANK3, SOX2, PLXNB1, RAN, PPBP, SCN1B, PNCK, POLH, FER, SOD1, SH2B2, TAF11L12, IK, MEP1A, GGA3, GABRB1, FNTA, TACSTD2, CTAGE4, NDUFAB1, CINP, PENK, LEPR, RIPOR1, CLPP, MMP2, CCL19, FBXL5, CNGA2, HSPB6, UPP1, IMMP1L, HYAL2, PAFAH1B1, SYT3, MAGI2, NMB, COLEC10, CYFIP1, RGS2, IP6K1, GAS6, TP53, FOS, TBK1, WNT1, TGM3, RANBP6, EPHB3, FXR2, KIF25, NDEL1, RPS28, EHD2, SYNJ1, ITGA4, LCK, RFPL4A, CYP4F8, MT-ND4L, DHPS, SRSF4, LARP1B, COX10, PATZ1, TMC2, PCDH12, NGFR, PLIN2, PROX1, SLC4A11, F11R, DCAF6, SMURF1, ESAM, SOCS5, TRIM31, GGT6, STX4, PRKAA2, CPNE6, DNAAF10, PTPN18, NSD2, STK39, GNB3, MECP2, FOXN4, CHST6, EPC1, PRICKLE1, HAUS8, LOX, SLC25A47, MBP, TREX1, ULK3, SCNN1G, S1PR1, EXOSC8, CELA1, WNT10A, ROCK2, STARD4, GYS1, FBXO4, FLT1, NOP53, KIFC2, FOXRED2, PSIP1, MCU, DEFB118, SULT1C2, PTGIS, FRK, COX15, UQCRC1, SOX8, NDFIP2, DCT, DRD3, HEY1, HSPB1, RNF217, FSTL1, PCID2, CD40, PDCD5, DHRS7C, TSPAN5, PPIP5K2, HELB, MACROH2A1, KCNA2, CNR1, IL6, GIPC1, GUCA1A, RASGRP1, NDUFC2, KCNJ11, OR52E5, MEGF10, G6PC2, CLIC4, TNPO3, THOC2, P2RX2, TNFRSF14, MSL1, GPIHBP1, IFNA21, CLDN7, SHTN1, NCKAP1L, SLC2A6, GPR15LG, TENT4A, MAPKAPK3, PRKAR1A, MYC, TREM2, MRTFA, SEMA3E, TIMP1, EPHB2, PDPK1, EGFR, CHI3L1, EMX1, OSBPL6, PRKCG, SERPINF1, PAWR, HSH2D, WIPI1, CD99, TNFSF14, RRAS, CDH3, LPCAT3, KCNF1, EXOSC5, CHUK, ETS2, IL7, SPPL2C, SLC51A, KCNJ4, GRIK5, SLC34A1, RAP2C, LRP8, TLE5, METTL23, SHMT2, PKD1, TIAM1, PSME4, TMEM9, NUF2, FZD8, RAB3IL1, RREB1, FGF19, KLHDC1, GDA, CITED2, OIT3, PRDM15, RB1, LIF, EGLN1, KCTD17, FSD1, IFITM5, RETREG2, DNAJB14, EPHA7, PIN4, RBBP4, UBE2A, DNAH7, KDF1, LLGL1, P2RX4, GRHL2, PLD1, PMM1, ITPR2, GRIPAP1, FBXO3, CPNE5, MMRN2, PLCE1, CTNNB1, DUSP3, NEDD4L, TAFA2, GAB2, PLPPR4, GTF2B, EIF1B, FCER1G, GUCA1B, TFRC, CRMP1, NNT, INPP5F, RBCK1, SGK1, IFT172, RRAD, USP7, MAP1B, E2F4, PDLIM1, NOTCH3, MEIOC, EQTN, CHMP2A, SPOCK2, FGR, CKS2, GLYAT, FAM107A, IL17RA, SARS1, SEC13, GATB, INTS11, GUCA1ANB-GUCA1A, RAB1A, CHST4, LATS2, MGME1, MAPK9, ITGA3, GHRL, FABP3, SCN8A, YARS2, MOG, OR51F2, FAM209A, PHLDB2, KITLG, YAP1, OXCT1, PLXND1, PTPN22, HDAC6, TPR, TRIM6, GHR, ODAM, SLC29A1, ITIH2, EIF2AK3, PMAIP1, PIP5K1C, DAGLA, GRK6, GATA3, XIAP, MTOR, CFTR, TIMM50, LIMK1, MSX1, HLA-B, IFNL1, GABRB2, TRPC7, COL4A6, NFIL3, DCD, SERPINC1, TIRAP, SLC1A6, KAT8, GNL2, LLGL2, MDM2, FCN1, WLS, LHX1, DOCK2, CTR9, NTF3, DMAP1, HTR3E, TP53BP1, CSF3, ZNF556, FANCA, CTNNA2, OTUD5, RAC1, SPTAN1, PPARA, VPS33B, SLAMF1, LRRC55, MIA3, LMAN1, PLA2G2E, GLTP, TAF1, PAPSS1, RNF2, PPP1R26, LGALS3, MT-CO3, NPAS4, CXCL10, MID1IP1, SCRIB, NPY5R, SLC25A44, GPAM, PIH1D1, KIF1B, SH3RF1, MPDZ, TMF1, TMEM38A, FGF17, DYNLRB1, CDK18, PARP1, PLA2G4B, DICER1, GBP5, H4C13, CD151, NDUFA1, HSBP1, TIPE2, IQGAP1, ATP7A, HMGCS2, EHMT1, KIF2A, RPGRIP1L, GFI1B, FBXW11, GRN, TMEM225, PARK7, CTSL, SOX11, CORO1A, NRN1, CLEC7A, ZC3H14, SEMA3B, HRH1, NAA80, TBC1D10A, PPP1CB, NR1H3, NFRKB, MS4A1, PTCH2, TPM4, MCM8, PF4, EPG5, GULP1, H4C6, FCGR2A, DAO, PIK3R1

Column: peerj-13-20467-s006.xlsx-c5_go_v2023_2_Hs_symbols-Unnamed_294
Genes (590): WT1, DCN, DNAH8, NRN1L, MSN, IL7R, PRKD2, FYN, MTOR, RPS6, NTNG2, HLA-E, TSC2, SEMA4D, TNFRSF1A, DCTN2, POLK, SPHK1, PDLIM1, TRA2B, EXOSC6, LARP4, HGF, CORT, CD177, CDK12, GSC, SDC4, VAMP2, PTPRH, MYO16, DIAPH1, PTCH1, DDX56, MICALL1, TRAF3IP2, GPM6B, PLA2G4E, TANC1, DMTN, SYP, MEF2A, SAXO6, IL18, NOCT, GTF2I, PPIA, EGLN2, TPX2, HSF1, TMEM38A, CDK19, EYA2, PIK3CG, TAF10, GAB2, SHROOM2, PPP1CC, KMT5A, TMEM170B, MCRS1, NOVA2, CIB1, FZR1, LONP1, TIAM2, MAP2K6, TRIB3, MAP4K2, IFNA4, MLC1, HDAC6, EVX1, GRK2, GNG13, CITED2, GHSR, MRPS15, NHP2, KIF2B, EIF4A3, RSRC1, SERPINE1, SLC1A7, RBM4, HELQ, RFTN1, OR51A7, FIGLA, IL6, GLYATL2, MTA1, SRSF5, PRKAA1, USP9X, PLA2G10, DHX36, STAT5B, FUNDC2, SORL1, KCNH4, TECPR1, CHST11, PTGS1, MT-ND5, IFT20, SLC6A4, TLR3, SERPINF2, ATP8B1, TMEM86B, ITGAM, KLK13, MT-CYB, NDUFS1, TXNDC12, MPL, PLD2, CD3G, DAGLB, PAN3, IFT122, KCNJ12, H4C14, DLK2, SPRY3, NR1D1, LGALS12, GNL3L, SLC26A6, PPP1R27, KAT2A, KIF13B, CPNE9, HCRTR1, SNAP25, FCER2, NCK1, ECE1, DRD4, ST7, EHMT2, MYD88, TMEM38B, DDIT3, RELCH, NOS3, TRIM49D1, KANK4, NIBAN2, MID2, MAPK1, CHKA, KCNQ1, DRD1, TRIM39, DEFB124, SERPINA3, SMIM22, SPTAN1, GGT1, HLA-DRB1, CLASP1, KCNG1, ZNF557, GRP, TP53BP2, RFPL4AL1, CD99L2, CTAGE6, DSCAM, ENTR1, HES1, TASL, PPARD, ITPR3, NEK2, SCRIB, GRIN3A, UBE2B, SEMA3C, TGFBR1, SFSWAP, NOTCH1, PIK3R2, SH3RF2, PNP, ISG20, SOX15, CLU, IMMP2L, THBS1, CYP4V2, RUNX1, SLC25A47, FGF18, GNL3, PFDN5, FOXJ1, GIPC1, TMEM79, GATA4, LHX2, MAPKAPK2, GIPR, USP30, PMS1, PTPN2, STRADB, TIPRL, ISL1, CTNNB1, UBE4A, LNPK, NAPA, RPL13A, CHD7, EDA, CHCHD4, DNAAF11, IFNL2, LILRB1, FOXO1, NPTN, INPP5J, RARS1, PLA2G2D, P2RY12, MAP2, MTNR1B, VEGFA, KCNH2, NDUFA2, KDF1, HTR4, TTBK1, CAMKK1, OR51G1, H1-1, PPFIA2, IFNG, IL17C, GLI2, OSBPL7, CYP3A5, OR56A3, CLSTN1, FASLG, RACK1, LIFR, ETS1, TAF11L13, KCNA3, IP6K2, FGF2, EPGN, MTA3, TENT4B, SULT1C3, ITGB1, SYT4, MFSD2B, FBXL6, MEA1, NLRP3, SRC, TNFRSF11B, MSX2, NDEL1, TJP1, GPR137, CDC50A, FBXO5, NR4A1, EGLN1, SUFU, ZEB1, NAMPT, VPS35, PER2, NSMCE1, MYB, CUL3, CFAP44, EP300, NR1H4, KCTD2, CNPY4, SKIC8, SLC35B4, NFYA, SLC30A2, OR2T6, HSPB8, RAB1B, MEFV, DLG5, PLA2G2F, CROT, MEP1B, NMUR2, GPLD1, ORMDL3, S100A7, SLC29A3, IRS2, PRSS51, TLK2, SGK2, LMO4, NETO1, PPM1D, RS1, SASH1, PDCD6IP, TRIM40, GGT7, COX4I1, GSK3B, DYNLRB2, STX6, FBXO31, DAP3, PIK3CB, RBBP7, CUL5, KCNMA1, NRP2, SOX9, PPP1CA, TREX1, TRIAP1, GUCY1A1, PTPRS, CTSS, PSMB5, SLC34A2, CNTFR, CHI3L1, CNGA3, EXOSC9, LPL, DIS3L, WNT5A, PDPK1, KCNA1, LGALS9, FAM107A, FAM110A, CELF1, GDE1, DNPH1, ITIH4, SOX4, CYP26B1, LCMT1, TGFB1, SCN5A, TGFB2, LIPE, NPM1, TSKU, PEX7, KLHDC10, SBDS, SLC51B, RHBDF1, EZH1, CPEB4, DEFB112, NOB1, EPHA8, TREM2, UTP11, CKAP5, SEH1L, POU2F3, PLXNB2, KIF1C, FAM209B, CEP83, OXCT2, DAZ1, MAGT1, TRIM34, PYCARD, HYAL2, DBI, FOSB, PRKAG2, PRKCZ, EN1, GDI2, CIITA, RETREG3, FUT1, TP53, PTPDC1, NUMA1, COXFA4, OR52E6, PIK3CA, HOXC10, FCGR3B, PMM2, LTF, CIMIP2C, GOT1, NCK2, RAB3IP, HAS3, METTL14, RGS2, PTHLH, DNAJB2, HEY2, DIO3, LMNA, CFTR, UPP2, EGR2, KDM5B, MDM4, PDCD10, OTUD7B, PDGFRA, E2F6, MGP, LOC102724560, PINX1, TRIM62, TNFRSF21, CCL2, MAGI3, TRIM72, OSBPL3, ZBTB7A, RELA, MIXL1, HOGA1, GPR3, KLHL25, SLC11A1, COL5A2, RPS3, MALT1, MMP14, EQTN, TRAF2, GLTPD2, HSPD1, TNF, DCXR, PML, PLCG1, KLHL22, FERMT1, HTR1A, SASS6, EHD3, LYN, EPHB2, ZMIZ1, RIPOR2, RPL24, PKD2, CLPS, CFAP47, PRICKLE1, YIF1A, RITA1, SWAP70, LPIN1, H4C7, RNF220, PRKN, TSG101, SRP68, GABRB3, FCN2, CLPX, RAPGEF2, KCNJ5, SPON2, COX14, SRGN, FNTB, THOC3, KRT12, TBC1D30, NDUFA10, MARK4, CPNE6, CDKL3, CD44, FANCD2, DOK3, H2AC8, HAUS1, MGMT, PVR, RANGRF, SCIN, FIBP, TRIOBP, CKMT2, MMP23B, EPHA4, RD3, SIRT3, NLGN4X, FURIN, NME5, SLC8A3, EIF2A, UQCRC2, PIAS3, HAX1, TLR4, EPO, PCSK9, CYFIP1, MYOT, SNW1, CSHL1, ETV1, LLGL1, PARP2, MAN2A2, NR1H2, TP53I13, RRAGA, PARD3, HCLS1, RBSN, ITGB4, EIF4G1, CLIC5, HOXB9, COPS5, TEK, GATC, WNT10B, CXCR1, TCF7L2, CLEC7A, GRK7, GUCA1C, PARP10, PRKCA, XRCC1, PCGF2, IPPK, TDRD6, NPR1, HIC2, GATA1, TRIM27, GGH, PRPF19, NDUFAF2, ECM1, PAPSS2, COLEC11, CXCL11, GLRX3, RBP4, TMF1, UPF3B, FRRS1, SEPTIN1, ESYT2, GRIN1, FLT4, SH2D1A, LRCOL1, SIN3A, CHMP2B, FRMD1, PMP22, SERPIND1, NUMB, CHST7, MCUB, LDLRAD4, FZD4, TXNIP, EPS8, HEXB, TRPM4

Column: peerj-13-20467-s006.xlsx-c5_go_v2023_2_Hs_symbols-Unnamed_295
Genes (588): EVX2, GFAP, TRIM44, PIK3CD, HSPH1, HLA-F, MTSS1, CD19, TF, RAB27A, GIP, NCK1, HEPACAM2, PPP1R12A, SSTR1, GLRX5, NCKAP1, PDGFRB, CLASP2, WNT4, GIMAP5, CD74, SLC11A1, CNRIP1, CLOCK, EXOSC7, PLEK, SLC12A1, TTBK2, MISP, TREX1, FCN1, ENAM, XRCC1, MMP2, DAZ2, EPHX2, RARA, ERBB2, MIGA2, TMEM63A, HDAC5, OR56A4, TRIM28, IFT38, NPR2, NPM2, E2F7, DDAH1, PMS2, RGS14, TBR1, MAPK1, VPS11, RC3H1, HPGDS, PARP6, TBC1D4, SYT1, PRKAR1A, PARP9, CLIC1, NCK2, CHMP3, CLSTN2, ETV3, CLIC4, ZMIZ2, TMEM198, GUCY1A2, PRKX, MT-ND1, PPP1R9B, GNG3, SGK3, CD40, CHST8, HSP90AB1, MTF2, TMEM64, CORO1A, SLC25A5, RGP1, S100A10, STS, TGFBR1, LGALS3, ATPSCKMT, CDK2, PRKCB, MNAT1, CHST12, RIT1, CHGA, CTSV, GATA6, EPC1, KAT2A, TXNDC16, PARG, PDPN, LARP4B, CPE, SRP14, NDUFS2, CDK5R1, KLRC1, OR2T7, H4C15, MAPK13, PRKDC, FUZ, NEUROG1, UBE4B, GATA2, OSBPL6, HBEGF, SCO2, HDAC3, CYFIP2, SYK, MEI4, DHRS7C, FGF20, NME8, NLRP6, LLPH, HTR1B, SH3RF3, CSK, SERPING1, CTSD, PRICKLE2, NPNT, KIF1A, LTK, HAND1, GPER1, CLPSL1, KCNA4, RNF25, NLGN1, NLGN4Y, CKS2, KCNJ6, FCGR1A, HIF1A, MCOLN1, EDAR, GPR137B, SOX17, THOC5, RAB43, IGF1, SF1, CRADD, TRIM10, FMNL1, GSK3B, CITED1, EP300, RELA, RNF223, SHB, CHERP, SLC34A3, ILDR1, VIM, TAF11, MMP28, RTN1, IFNA5, WNT7A, IFNL3, COLEC12, PIK3CB, GLDC, FERMT2, RGS4, ZIC1, DENND4C, METTL16, MKKS, HEYL, SLC45A3, CPT1C, PHB1, CUL4A, IDE, PODXL2, CGA, NRP1, SLC29A4, EGR1, TGFBR2, SULT1C4, TUSC3, GBA1, TRAPPC12, TRIM72, POLR3A, SPX, H2BC11, TOM1, ITGB5, IFT140, LILRB4, SRSF6, CXCL12, HABP2, LGMN, ERCC1, EDN1, PCSK5, PRKAA1, TACSTD2, XIAP, TRIM38, CHKB, OSBPL7, XRCC2, IFT22, INSR, TRAPPC2B, TBK1, NOD2, GABBR1, PLXNB3, CDC42, VAV1, SPRY4, SERPINE1, ELANE, NR1D2, TM9SF4, TSPO, EHD1, ENG, TBX2, CHIA, OCA2, CFAP46, PTPRO, COX15, DEF8, ISL2, KIF2C, CTNNBIP1, HLA-E, SLC27A1, CLU, MSX2, GRIN2A, PFDN6, EPHB1, CUX1, DYNLT2B, SULF1, CTAGE8, GPSM2, TLR3, PLCG2, MAPKAPK3, NLRP4, DSTYK, CRABP2, TRAF6, TCIRG1, RBM14, PPT1, PRPF19, ZFHX3, KCNJ13, HERC2, SPINT1, EIF5B, CIROP, ERC1, ID1, FYB1, GSK3A, LONP2, NR1H3, MTA2, NMNAT1, HTR5A, TNFSF18, CXCR2, PSMG2, NUPR1, MIP, TDRD7, SLC25A12, IL17D, NPTX1, CYP4Z1, PEX14, RBM22, LSM10, FBLL1, HOXD3, SPTBN1, CNGA4, PTGS2, KLK6, HAUS2, PPIB, CYP27B1, ISM1, EHD4, SLC39A10, CFAP54, RASD1, VAMP3, SFRP1, ITIH5, TP53INP1, FBXO6, RPS7, PDCD4, DNAAF2, SRC, SDC1, TLR9, LRAT, RGN, ZFYVE16, DHX9, SLC30A3, PATL1, FBXO33, TMIGD2, PUM1, DPEP3, FBXL7, P2RY6, TRIP11, MCTP1, TRRAP, FAP, ITGB1BP1, SEPTIN2, CRY1, CAMKK2, PFN2, SYAP1, PRSS53, RTEL1, NEK7, RGMA, EIF2AK1, TRH, FTH1, SCN5A, TNFRSF1B, DRD2, PIK3IP1, STIL, PHF10, FCN3, MASP1, RAF1, TENT5A, CCL21, OR51B2, PLA2G4A, OSBPL8, RBM41, EZR, FZD5, UBE2C, YIF1B, DOLK, EPHA7, SLC20A1, MAP2K5, SLC5A12, FOSL1, TYK2, FZD9, IL18RAP, GNPAT, VGF, SPRR2A, TMEM38B, UQCRFS1, TIMP1, KCNH3, PTPN20, EGLN3, PUM2, CES1, KRT16, PAH, HSF4, TAF11L14, DBNDD1, WNT11, CNEP1R1, KCNAB1, OR51G2, SEMA3D, NRXN1, TMED2, KDM2B, GPNMB, RUNX3, LMNB1, PPP1CC, SACK1H, IMMT, DISC1, PDX1, NDUFA3, DLL1, TFEB, FUS, HES5, PTEN, GPD1L, POU3F2, GRIN3B, SCIMP, KIF20A, TP63, GIT1, DNAJB9, KNL1, PLA2G2E, OR52E8, MAN2B1, KAT5, COX4I2, FGF19, PPP1R2B, MTPN, GGTA1, RMDN1, MAP4K4, LACRT, EFNA5, RCC2, FOXO3, MLH1, PLD1, SEMA5A, MYO1G, TLR4, LRG1, MYC, PLAG1, NAPB, CYP51A1, MRPS16, EPO, TMPRSS11F, MYO18A, FBXW7, NIFK, MECP2, MNDA, KCTD21, MYPN, GLI3, TRIM68, TNF, SEMA4B, PTPN23, KCNMB1, CLCA1, STX7, CNTN1, SNAP25, PGAP6, RHBDF2, TPTE2, FRMD6, DBN1, PKIB, PLA2G3, ISG20L2, EIF5A, RARS2, SEMA3E, SIRT2, POFUT1, FIGNL1, MT-ND6, ENDOU, TNFSF11, CLIC6, RABEP1, CDKL4, SNCA, SOX6, KCNG2, NEO1, MAP2K2, FKBP1A, DNAJA1, MEX3C, ZNF558, RPS3, KCNH5, SELENOK, LRRK2, MCUR1, METTL21C, SDE2, ITGB6, MR1, EPHA1, MEIOC, GSTM2, SNX25, ILDR2, NOTCH1, GTPBP4, IP6K3, MED1, NSMCE2, DEFB113, DIS3L2, EXT1, GNL3L, CEP63, DCP1A, KDM6B, COL6A1, FANCD2, HOXC10, TRIM37, PKD1, GABRG2, DNAH9, PLA2G1B, EPS8L1, JPH1, FUT6, GRK3, PDLIM2, NFYB, RET, UTP14A, PKD2, ZC3H3, SRPK1, LIMK1, MIB1, RRAGB, GABARAP, NDUFA5, DCTN3, SLC17A3, LILRA1, OPHN1, TRIM49D2, PPID, FAM50A, PTGS1, LRP5, FRMD3, NTRK1, TTN, DCTN1, HAVCR1, NTF3, IRS4, TSC1, NUP62, RRM1, GDPD1, KLHDC2, TRPV6, USP36, HMGB2, LEO1, IRAK1, H4C8, UPRT, NDUFA11, PRKAA2, THAP9, EZH2, VPS36, RIF1, PDCD1LG2, SLC8B1

Column: peerj-13-20467-s006.xlsx-c5_go_v2023_2_Hs_symbols-Unnamed_296
Genes (599): DKK1, DOLPP1, TLR5, SLC2A2, HIF1AN, GDPD3, PGRMC1, PPARA, XRCC5, PFDN5, KLHDC3, RS1, CRB1, PKP2, SYT10, TENT5B, RPS8, ENPEP, NTRK2, IDH1, TRIM27, GCDH, KAZALD1, TBX20, E2F8, FAT1, KLKB1, SLC2A10, UTP14C, CMTM6, MAG, TIPARP, STX8, HIF3A, NPPA, CMA1, PYCARD, RGPD1, FBXW7, PRKAR1B, GLA, GTSE1, NEUROD1, GIPC1, LTBP1, PLA2G1B, DTNBP1, H4C9, RAET1E, TTK, CREB1, NDUFA6, TNF, NR4A3, CTNND1, TNFSF4, MME, SLC1A5, PDLIM3, PSEN1, HIC1, RIDA, GPD1, TBX2, CH25H, SSTR2, CD81, DLL3, NCKAP1L, SFTPD, MAPK1, EPG5, CWF19L1, MAPK15, MTSS1, NONO, NOX4, IRAK2, IRGM, STAU1, RGS14, ENPP1, MASP2, HESX1, FGF2, KDR, GGTLC1, MTA3, ERICH3, TSC1, TMEM237, TSC2, UBR5, TPM1, CDK20, GRK2, RNF225, TNFSF11, CNTN2, NAGK, GOLGA3, PRKCD, NPSR1, CLPSL2, PRKCG, RARB, XRCC3, OSBPL8, RTN3, H4C1, CLSTN3, EDN1, PROX1, ZIC3, SEPTIN4, DPP7, DISP3, CHST9, EDN2, PRMT1, NFIA, CTSH, PKHD1, PHLDB2, FBXL8, MYO18B, PDCD4, SOX8, TMSB4X, STIM2, TAF11L2, HAND2, NMBR, UQCC3, KRT17, NUP88, CORO1A, NSMCE2, DIAPH1, PHF13, PRSS54, CHM, PLPP1, RUFY1, IFT172, KCNA6, MNS1, PLEC, NEURL1, HCK, PI4K2A, HMCN1, EPHA2, OR51B4, KNSTRN, PTGDR2, EWSR1, NPLOC4, OR2T8, UBR1, POFUT2, CITED2, CYLD, SERPINH1, TAB1, CYSLTR1, RBPJ, H4C16, RMDN2, EMP2, PTEN, TAFA4, GSTO1, KIF3B, CLEC16A, GAP43, SLC20A2, VIP, CNGB1, NR1H4, PNP, UVRAG, MMP8, GRIN2B, SLC30A4, GJA1, HEG1, TIMP2, NLGN2, TH, LMNB2, PIK3CG, RCSD1, CCL23, PPP1R2C, ZNF830, SEMA7A, HPRT1, TRIM8, ENG, TTC7A, RCL1, SEMA3E, PINX1, POU4F2, ITGB6, DEFB114, NUCLEOLIN, NAV3, TRIM39, LTC4S, TRIM58, ITGA2B, GFI1, SDK1, KCTD5, TLR4, KCNH2, SLC12A2, JPH2, ZNF559, TRIM5, FGF21, SEMA6A, NR1H3, OR56A5, CNTF, TRERF1, S1PR1, SRCIN1, PACS2, GUCY1B1, PDGFB, TRAPPC1, NDUFS3, MAN2B2, SLC9A1, TNFSF18, RALB, CAMKV, RGS20, DCP1B, TSPO2, SNX6, TFRC, FYN, MRPS17, SART1, PRAG1, COMP, LGR6, PHACTR4, PLA2G4B, GBA1, SLAMF6, FAM9A, RFFL, CSNK1A1, SEC24C, ERCC1, NRXN2, CLDN1, PTGS2, KIF20B, HEYL, NCAM1, PARP1, UBE2D1, PLD3, FES, CNPPD1, TMEM95, DNAI1, CDK5R2, ZEB1, EDN3, SULT1E1, SIRT1, FMNL2, SLFN12, LMNA, SEMA4A, CHST13, DBNL, GSX1, POLR3B, CERS6, CLOCK, NDUFA5, CHMP6, TTYH1, HP1BP3, CYP7A1, PCNA, SOAT1, EGR1, CDKL5, DNAAF3, HIF1A, RABEP2, EIF2AK4, SRF, P2RX1, ISLR2, KDM1A, HSPA1A, PKD1L1, RNF31, CLXN, CLTRN, FCER1G, DDAH2, RAB11A, NMU, VPS37A, MLH3, FBXO38, TRIM31, ICAM1, MCM2, RHOQ, FKBP8, KAT2B, CUX2, IFT25, CLINT1, GSK3B, PDLIM5, CLMN, HDAC7, FZD1, ID2, NPHP3, ERBIN, MFN1, CTAGE9, ITM2C, RTN1, INHA, VPS13A, KCNJ14, FKBP6, DAB2, GATA3, FBXL15, LRP5, OAS1, GGT5, SPTBN2, MGRN1, ZC3H12A, HCLS1, KCNMB2, KIF24, CXCL13, NRP2, NFYC, OR52H1, PARK7, FOXO3B, LARP6, DNAJC1, ETV4, SULF2, IFNA6, YIPF4, DGKD, DNAJB1, SLC5A6, NOB1, SRSF7, RELA, LRIG2, OSBPL9, PLA2G2F, SLC25A6, GLS, ITGA1, VAMP4, STK11IP, CORO1C, CHODL, DGAT2, ILDR2, TRIM28, MYH9, TRAK1, TDRKH, TXNDC5, ERCC4, MCOLN2, LSM11, MEIG1, STUB1, TGFBR3, GAL, METTL21C, NPTX1, HHAT, POU4F1, SKAP1, EZR, TRIP13, PHEX, HOATZ, OPRM1, FZD9, KLRC4-KLRK1, PPM1D, DCTN4, IGF1R, GPR55, NTN1, LMO4, EPO, MRE11, METTL3, LLPH, CD40LG, GPHB5, SLC4A2, CRYBA1, MTHFD1, TUNAR, NCKAP1, PUM2, PATL2, KDM6B, PRDX6, CYB561, CFAP47, CDC42BPA, THOC6, MEGF11, PREX1, HAUS3, F2RL1, DBNDD2, TBC1D7, KCNG3, MAP3K13, PLEK, FOSL2, MED1, LY86, PRKG1, SLC4A1, TFAP2B, GOLGA7, MAPKAPK5, FCRL3, GDF15, PIK3R1, SSC5D, MBD4, PPP2R1A, KCNH6, RIT2, KCNH4, TREX1, NSMCE3, SEMA4C, GAS6, SRGAP2, ELL, ITGB2, MMP3, MLX, EFNB1, IFT54, NPY1R, SLC39A5, RAB7A, FERMT3, SERPINE2, EPX, RBP2, EPS8L2, MCTP2, GOLPH3, CFP, TP73, PLA2G4A, EXOSC8, LRP6, SEPTIN6, EPHB2, PDGFA, CD200, STOX1, CHMP4A, LAMP3, GPAM, PRKAA2, COX16, TAF4, GLO1, HIPK1, ELAPOR1, FZR1, SDC4, HTR6, WDR19, CPEB3, FRMD5, G6PD, AUH, IFNL4, PLXNC1, CLIC4, PDZK1, ITGA8, GATA4, RICTOR, CFAP58, SIK1, NDUFA12, MYF5, KHNYN, IL1B, TNS2, RAB17, SIN3A, MIB2, ZNF451, KCNJ8, TBX1, MPL, TMIGD2, MAPK3, POLD4, GPR4, TMTC2, SOX9, KCNH1, GRM1, EGR2, DYNLT4, DRD3, PLXNA1, FZD5, WNT16, RBM42, COX5A, RIMS2, IPMK, NRCAM, DISC1, LHX2, GPRC5A, RIPK2, DCTN5, NLRP6, TICAM1, MN1, FBN1, MS4A1, PAX6, SLC25A13, RC3H2, DAZ3, FBF1, THOC1, SORBS1, XBP1, RASD2, PRKAA1, SLC38A4, HLA-G, LTA, RRAGC, F2, IL17F, TTN, GOPC, HACE1, HOXC11, CHP1, UBE2J1, EIF2AK2, GPR15LG, FOXP1, MYC, CDC50A, F8A1, VAV2, PASD1, ITGB8, FBXL2, MT-ND2, RIPK3, SGCE, LILRA2, CUL4B, GAS2, TSSK1B, PTPN21, FTMT, HTR1D

Column: peerj-13-20467-s006.xlsx-c5_go_v2023_2_Hs_symbols-Unnamed_297
Genes (592): TRIM58, COA6, OR51B5, MOB4, F11R, CYREN, MID1, UBR2, CHMP4B, CX3CL1, DLG1, SLTM, DCUN1D1, RPUSD1, TRIAP1, CLASP1, LY96, TFR2, CMTM3, NCOA1, PLA2G1B, CYB561A3, SULT1A1, GATA4, PLXND1, HDAC9, PRSS56, PRKAA2, DPYSL3, SORL1, DNAAF4, MYO19, HGF, H4C11, TBCD, DCP2, MOV10, TRAPPC10, IST1, SEC24D, SEPTIN5, RRAGD, FAM9B, PVR, GAS2L1, PLEKHB2, ROBO1, DHFR, ZNF580, SLC12A3, PLA2G3, SH3RF1, DDC, HASPIN, GLB1, REN, SLN, GFPT1, COX5B, HMGB1, ID1, TGFB2, LYN, ID3, HTR7, LRP8, GPR174, WDR48, LPAR3, GDF2, LPAR1, CPTP, MT-ND3, RTN4, SIRT2, NPAS2, CFTR, NDEL1, FFAR2, FOXP2, FRMD6, MC3R, SLC1A7, NRXN3, HEATR5A, TRPM4, CDC42BPB, MAN2C1, SLC2A12, PGM5, PYCR1, VAV3, PIBF1, NDUFS4, KCNJ8, MTHFD2L, G6PC2, CNGB3, CLIC5, NLGN3, SERPINF2, NRG3, REP15, ITGB1, HINFP, FEN1, IRAK3, EIF2AK3, MAPK11, UGDH, PLA2G4C, CMA1, CHML, RHOBTB3, ERCC1, CSNK1A1L, FZD7, DBX1, GSX2, RASEF, STXBP1, G6PD, SLFN13, CLMN, FAT2, HOOK1, CDK3, TIMELESS, MIB1, KERA, PPP1CA, GNB3, NPPC, MT3, CHP2, TRIP13, MEIKIN, MARK1, PDLIM4, CRB2, SEMA3F, LRRC8A, YIPF5, COX17, ELL2, FMNL3, PTGS2, SRC, MATR3, DUSP1, DRD4, TMTC4, STC1, NAGLU, H4C2, CHST14, NTRK3, SRI, MTHFD1L, FEZ1, TSG101, SIRT1, ZAP70, KCNJ4, GATA6, DMD, CNIH4, CXCL14, TPT1, RGPD2, MSH2, MAPK3, NR3C2, RBPMS, ENPP3, PDCD2, KNTC1, EREG, STAP1, SEMA4F, MACROH2A1, FBXO39, CNTN5, TSPAN1, GPAT2, CCL3, P2RY1, POLR3C, PPP3CA, DNAJB6, CREB3, TRDN, XRCC4, KIF16B, IMP3, DAAM2, STAU2, NR4A1, HID1, YEATS4, TNR, VEGFA, HLA-DRA, NDUFA13, GRIN2C, EDN2, GGTLC2, HDAC2, CTTN, RBPJ, CDKN1A, GRM1, UBE2D2, EDN3, KCNAB1, SLC30A8, EZH1, CRHBP, GPI, TYROBP, PCCA, DAZ4, NLRX1, RGS2, PLAAT4, HAS2, THRA, E4F1, NSUN2, RAET1G, ZNF703, PPARD, NDUFA7, GAN, PRKAB2, LMTK2, OR52I1, KEAP1, PRKAA1, OR2V1, GATA1, XRN1, TNNI3, CAPRIN1, RMDN3, MRNIP, TSC22D3, KLHL10, TBX20, CDC50B, MS4A2, REXO2, TCF21, NF2, CLGN, OCEL1, TAB2, THOC7, OR51I1, SEPTIN7, LACTB2, MYF6, HAUS4, TRAFD1, IKBKB, TENT5C, NOC4L, IL18, UQCRH, IGF2, IFT27, CLNK, HMCN1, VPS13C, CFAP58, ERBB2, PDGFB, GLP1R, TMEM59L, MCCC2, GABBR1, NUDT19, MLXIPL, RIF1, GTF2I, HRH1, TTC7B, TTK, SEMA7A, CHRM3, NCKAP5, EXO1, LILRA3, ITK, JAK2, NR2E1, FZD2, NPVF, GOLPH3L, CLPX, MCM3, PLPP2, MAGI2, FGA, GPER1, SEMA5A, PIP4K2A, POR, RIPK1, P2RX4, TMEM64, SSTR3, SEC31A, STUB1, PTGDS, SYT11, PIGR, ENG, DPAGT1, MARVELD2, KCNMB4, POGLUT1, NCAPH2, DNAJC14, ICOS, GOLGA7B, VAMP7, ULK1, ZP3, MED12, PDCD6IP, LTF, MYDGF, RNF227, VCP, KIF21A, SALL2, PRR7, UTP15, FTO, PSMA1, ETV5, LMX1A, NOG, CORO1A, CTSK, DKC1, GUCY2C, PBX1, ITPR1, JPH3, FCGR1A, TSSK2, EVC, PIK3CB, TLR5, LRRK2, HTR2A, KIF26A, FGF20, EPN1, KCNJ15, GLRX5, METTL4, TRIM50, SLC5A8, MEIS1, EDNRA, RIMS1, PRSS55, TGFA, NFIB, UGGT1, NSMCE4A, LILRB1, DAGLA, TNFRSF13C, MTF2, EPS8L3, HLA-B, KCNH7, DDX19B, HCFC1, ENPP1, MMP9, FMN2, CHP1, UFM1, DCTN5, PECAM1, RNF168, GCLC, FCGR2A, FABP3, MKKS, CNDP1, IFNA7, IL1R1, NTN1, MSN, GIPR, GGT5, TMX3, KCNH5, MMGT1, RPH3AL, TIMP3, MICU1, ZNF559-ZNF177, TXLNG, SRGAP2C, PLEK, ITGA5, STRA8, CUL7, STAB1, MCU, GREM1, SLC25A14, NPY5R, PKP4, KDM1B, PDE10A, NF1, GDNF, SLC15A2, CPLX1, GPR65, RANGRF, ITGB7, GPS2, FGF23, LDLRAD3, PRKAR2A, S100PBP, TNFRSF19, EPHB3, USP17L2, INHBA, TAF4B, OAS3, PLA2G4A, GGT6, HSF1, POU4F2, UCN, ORAI1, KLRK1, MRPS18A, CNBD2, PKD1L2, FBLN1, CNTFR, GALR1, TRIM63, DKKL1, TCN1, PRKCI, CD22, CHAT, PKIA, H2AX, SOAT2, PRSS3, PPP2R2A, ZDHHC13, EXOSC9, SASH3, HFE, CFAP61, EGFL7, PTK2B, CYRIA, TBX5, SRSF8, MYADM, DAB2IP, CD44, MFN2, TNS3, TXN, CFB, SLC39A6, GGNBP2, TAF11L3, KRT25, ROPN1B, PHOSPHO1, SCIN, RAX, KCNJ9, CDK5RAP1, HAMP, SLC26A1, PAFAH1B2, FLCN, OTULINL, DISP3, WNT2, FBN2, GON7, RIPK2, EP300, PIN1, RBM44, EIF4G2, KIF4A, CLSPN, KATNB1, KCNG4, OR56B1, DEFB115, IFT52, TFCP2L1, MAPK8, HOXC13, RAB11FIP3, TCF15, EPHA4, TIGAR, SERPINI1, PRKG2, SLC4A4, TTC39B, NR1H4, ROR1, DHX33, NUSAP1, LAPTM5, TNFSF4, EGR3, SIK2, FOXA1, PHB1, TLR7, RAB18, PGLYRP1, PTPN22, TRIP10, ZEB2, CHSY1, NHLH2, NPHP4, SIGLEC1, CRYL1, TTYH2, TMC1, DLL4, ENTHD1, DYRK3, SLC7A1, PPFIA2, FOXO4, NCKAP1L, SULT2A1, PLA2G6, GRM3, FBXO10, PHB2, TGFBR3L, F8A2, TRIM32, AVP, RTN2, CLDN3, SPEG, MATCAP1, SLC22A1, PRMT6, DNAI2, CD86, TRAP1, IPPK, PDGFRA, TSHR, LARS1, KCTD6, HK2, PCM1, CORT, CTDNEP1, FBXL7, RAD23A, NMUR1, RABGAP1, FA2H, NEK2, PLEK2, NDUFA6, SLA2, MCOLN3, VPS37B
